Paper: PMC8636173 (part 4 of 7)
Source: Rummagene, which extracts columns of genes from supplementary tables. Genes are given as human symbols even where the study used another organism, and not in the table's order.

Column: mmc4.xlsx-Data_file_S3_tab_1-Unnamed_110
Caption: compared with mock controls and safe vector designs (Figures 2E, 2F, 2H, and 2I; **Table S3**)  Table S3. GSEA results for the 106 custom gene sets related to hematopoiesis and leukemia
Genes (60): ADARB1 ADGRE2 AMBN ANGPT1 ANK3 ARL6IP1 BEX4 BRI3 CAVIN2 CCM2 CD300E CD59 CD68 CEACAM8 CKAP4 CREM DST ERBB3 FKBP1B GRAMD1C HEMGN HIVEP3 HOXD8 IGFBP7 ITPA KCNT2 KCTD2 KLF1 LGMN METAP1D MGST1 MLF1 MPL MRPL12 MYO1C NFIC NTRK3 OSR1 PAWR PILRA PRMT3 PVRIG RCN1 REL RGS8 RLIG1 RNF24 RWDD3 SH3PXD2B SPIC SPTBN1 SRGAP2C TBCE TIAM1 TMEM163 TNS3 TPSB2 VLDLR WBP11 ZNF385A

Column: mmc4.xlsx-Data_file_S3_tab_1-Unnamed_111
Caption: compared with mock controls and safe vector designs (Figures 2E, 2F, 2H, and 2I; **Table S3**)  Table S3. GSEA results for the 106 custom gene sets related to hematopoiesis and leukemia
Genes (59): ADK AGPS AMY2B ARHGAP9 ATP2C1 BMF C1RL CALM1 CDH26 CLU DOCK9 DUSP1 DUSP4 ESR1 FAM171B FBLN5 FCHO2 FES FOXA3 GAD1 GCM1 GIMAP4 GNPTAB H2BC18 IGFBP5 IGFLR1 LDLRAD4 LGMN LRRC36 MAP3K9 MGST2 MINK1 MUC1 MYO1E NAAA OBSL1 PKD2 RASGRP3 RP1L1 RPS27 RTP4 SEMA3C SERPING1 SLC1A4 SLC39A8 SLC75A1 SMIM43 SPTBN1 ST6GAL1 TCEAL1 TCEAL9 TFDP1 THBD THBS1 TPD52L1 TRHR TTC38 TXNDC5 ZNF292

Column: mmc4.xlsx-Data_file_S3_tab_1-Unnamed_112
Caption: compared with mock controls and safe vector designs (Figures 2E, 2F, 2H, and 2I; **Table S3**)  Table S3. GSEA results for the 106 custom gene sets related to hematopoiesis and leukemia
Genes (60): ACER2 ACER3 ACTN1 AKR1B1 ANP32E AREG BCL2 BEND4 C12orf76 C3 CAVIN3 CCL3 CERS2 CP DLC1 EBF1 EGR3 ERRFI1 FOXO3 FSTL1 GATA2 GFOD1 GLP1R GPM6A H3C14 HOXA5 IFITM2 IFNAR2 IL1R2 IL32 IL6 ITPR1 KRT8 LIMK2 MAP1A MGST1 MMP25 MRPL16 NEIL3 NME1 NPL NRARP PDE7A PTPRE RO60 SENP8 SERPINB11 SLC1A6 SRGAP2 ST3GAL6 TARBP1 TMEM38B TMSB15A TNFSF12-TNFSF13 TSPAN32 ZCCHC12 ZDHHC1 ZEB2 ZFP36L2 ZNF626

Column: mmc4.xlsx-Data_file_S3_tab_1-Unnamed_113
Caption: compared with mock controls and safe vector designs (Figures 2E, 2F, 2H, and 2I; **Table S3**)  Table S3. GSEA results for the 106 custom gene sets related to hematopoiesis and leukemia
Genes (57): ACTR3 AIF1 ANAPC5 C5AR2 CASP1 CCNB1 CCNB1IP1 CDK18 DOK6 EGR3 FAM177B FZD3 FZD6 GAS2L1 GRAMD2B HLF IGLL1 IL36G ISCA1 KIAA0930 KIF13A LEP MED14 MILR1 MMP9 MOB1B MUC19 MXRA7 NAA16 NCF2 NCOA3 NLGN3 NUF2 OAS1 PARVB PDHA2 PLA2G7 PPID RBFOX3 RIPK4 RNASE2 SCP2 SH3BP5 SLC36A1 SLITRK4 SMIM3 ST3GAL6 SYNE1 SYTL2 TGFBI TMEM35A TP53 TRPS1 UBE2L6 UGGT2 UTP14A ZSCAN31

Column: mmc4.xlsx-Data_file_S3_tab_1-Unnamed_114
Caption: compared with mock controls and safe vector designs (Figures 2E, 2F, 2H, and 2I; **Table S3**)  Table S3. GSEA results for the 106 custom gene sets related to hematopoiesis and leukemia
Genes (57): ARHGDIA ARMCX2 ATP5MG B3GNT3 BCL2A1 BMP2 C8orf89 CASP1 CAVIN2 CD226 CFAP92 CFAP96 CILK1 EBPL EHD3 EMB ENPP5 EPHA2 ETFB FCHSD2 FEZ1 FKBP9 FSTL4 GAGE1 GBP3 GLIPR2 GLUL H2BC21 HBEGF KCNIP2 KCNK5 LGALS3 LPAR3 MAS1L MGAT4A MICAL3 MMP2 MOCOS MPZL1 MSRB3 MTUS2 NAP1L3 NDUFB3 NREP PARP9 PBX1 PCLAF PIK3CB PLEKHG1 PSME3 RBM38 SPC25 TCEAL9 TESMIN TFPI TSPYL5 VIM

Column: mmc4.xlsx-Data_file_S3_tab_1-Unnamed_115
Caption: compared with mock controls and safe vector designs (Figures 2E, 2F, 2H, and 2I; **Table S3**)  Table S3. GSEA results for the 106 custom gene sets related to hematopoiesis and leukemia
Genes (58): ACVR2A ADCY4 ADGRE1 ALDH1A1 ANXA1 AQP1 ATP6V1G3 BHLHE41 CCDC25 DAB2 DRC11 DST DZIP1L E2F7 ENC1 FAIM FOLR1 GCNT2 GNPTAB GZMK IFNLR1 IFT80 IMMP1L ITGBL1 JADE3 KRT18 LGALS4 MAP2K3 MARVELD2 MEIS1 MOGAT2 MPDZ MPZL1 MSRB1 MTHFR MYO10 NDUFS2 NIBAN2 NMU NTRK3 OIP5 PAQR8 PPP1R14C PPP1R3D RAB34 SLC13A4 SLC29A1 SPG21 SRGAP2 SSBP2 STAT1 STX16 SULT1A1 TAPT1 TFPI VWDE ZCCHC2 ZFAND6

Column: mmc4.xlsx-Data_file_S3_tab_1-Unnamed_116
Caption: compared with mock controls and safe vector designs (Figures 2E, 2F, 2H, and 2I; **Table S3**)  Table S3. GSEA results for the 106 custom gene sets related to hematopoiesis and leukemia
Genes (57): BCR BEX5 BMF CA6 CARD16 CC2D2A CSF1R CSNK1E CTTNBP2 CXADR ELMO1 FBXO8 FCN3 FGFR3 FOSB GK5 GPR65 IFI44 IQCB1 IRAG2 ISG20 ITGA9 LAMB2 LYN MMP14 MRPL11 MXRA8 NLGN1 NPM2 OPN3 OR11A1 PCYT1B PDGFD PIGR PILRA PKD2 PLCB1 PRAM1 PRKG1 PSAP PTPN14 RSPH1 SEZ6L2 SLC16A12 SLC16A8 SLC27A2 ST6GALNAC2 TFPI TMEM38B TRAK2 TRDN UBASH3A UGT2B17 YAP1 ZNF273 ZNF503 ZNF573

Column: mmc4.xlsx-Data_file_S3_tab_1-Unnamed_117
Caption: compared with mock controls and safe vector designs (Figures 2E, 2F, 2H, and 2I; **Table S3**)  Table S3. GSEA results for the 106 custom gene sets related to hematopoiesis and leukemia
Genes (54): ABCC1 AKR1C3 APOE ARAP2 ASNS BSPRY CALCRL CNOT8 CPM CTSB DSP EMX1 FZD4 GIMAP6 HHIP IRF6 ITGA2B ITPR1 LAT2 LPIN1 LTB4R2 MIER2 MS4A6A MSRB3 MXD1 MYOF NCKIPSD NCR1 NFE2 NOP2 PANX2 PDE7A PKIA PLEKHD1 PM20D2 PPFIBP2 PRMT2 PROM1 RAB17 RAP1B RCAN3 RCBTB2 RPL13 RUNX1T1 SLC15A3 SLC27A3 SNX18 SPRED1 STMN3 SYT12 TMEM107 TRAM1L1 ZBTB43 ZEB2

Column: mmc4.xlsx-Data_file_S3_tab_1-Unnamed_118
Caption: compared with mock controls and safe vector designs (Figures 2E, 2F, 2H, and 2I; **Table S3**)  Table S3. GSEA results for the 106 custom gene sets related to hematopoiesis and leukemia
Genes (53): AARSD1 ADAMTSL5 APOE ASPH ATP5PO CBX2 CYP4F3 DCSTAMP DNAJC10 DNER FAM9B FCN2 GALC GALNT3 GHR GSPT1 GTPBP6 IL1R1 LCN10 LGALS8 LST1 LYSET NAP1L3 NARS1 NCAM1 NLGN4X PADI4 PDCD1 PELI3 PHYH PKIG PPM1H PRSS2 PSMD12 PSTPIP2 QKI RBM25 RFC3 RGCC ROGDI ROS1 SLC16A2 SLC30A5 SLC66A1 SOAT1 SOCS3 TMEM200A TMEM72 TNFRSF10B TNFRSF21 TUBA4A UGDH VIP

Column: mmc4.xlsx-Data_file_S3_tab_1-Unnamed_119
Caption: compared with mock controls and safe vector designs (Figures 2E, 2F, 2H, and 2I; **Table S3**)  Table S3. GSEA results for the 106 custom gene sets related to hematopoiesis and leukemia
Genes (51): ACTG1 ADGRG3 AMN1 CLCA1 CNKSR1 COCH CREM DCAF12 DSP EDA FAM174B FGL1 FYB1 GADD45G GAS7 GIMAP6 GLO1 HACD4 HOXA9 IGHMBP2 ITGA2B ITGB8 JAML LCOR LMNA MCUB MOSPD1 NCF1 NRXN1 NT5DC3 PLXDC2 PTGER3 RADX RHD RUVBL1 SIAE SLC22A15 SLC35F2 SLC39A8 SLC6A15 SPMIP10 SYVN1 TFRC TMEM38B TNFRSF21 TNRC6B TOP2B TPST1 TRIO TSC22D3 UGP2

Column: mmc4.xlsx-Data_file_S3_tab_1-Unnamed_120
Caption: compared with mock controls and safe vector designs (Figures 2E, 2F, 2H, and 2I; **Table S3**)  Table S3. GSEA results for the 106 custom gene sets related to hematopoiesis and leukemia
Genes (55): ABCA13 ABCD2 ACVR2A ADGRF5 AFAP1L2 APBB2 BACE2 CASP1 CD200 CEACAM7 CEBPB CEP85L CHD3 CLCC1 CLEC1A DDX39A DKK1 DOK4 ECHS1 EGLN3 FBXO45 FSTL1 FUCA2 GALNT3 GOLT1A GPD2 GYPA IQSEC3 KANK2 KPNA5 LGALS7 LMAN1L MSI2 MSRB3 NCF4 NFIX NRG1 NSMF PARP1 PIERCE1 PIK3R1 PLAGL1 PYGL RRM1 SMIM3 SPIN2A SQOR TCF4 TMEM38B TPBG VMP1 VXN WARS1 ZC3HAV1 ZNF528

Column: mmc4.xlsx-Data_file_S3_tab_1-Unnamed_121
Caption: compared with mock controls and safe vector designs (Figures 2E, 2F, 2H, and 2I; **Table S3**)  Table S3. GSEA results for the 106 custom gene sets related to hematopoiesis and leukemia
Genes (53): ASB11 BMP6 C1orf115 CD244 CIAO1 CP CRIP2 CSF2RA CTNNAL1 CYB561A3 DENND2D DMRT2 EFCAB13 EIF4B FCGRT FOXO1 FXYD2 HES6 HOMER1 HSD3B2 IDH2 IRAG2 JCHAIN KIF11 MRPL33 NEK3 NEU3 NME7 NMNAT1 OR1J4 PAM PFN2 PGLYRP1 PLPPR3 PRDX4 RASGRP1 RHOU ROCK1 SIGMAR1 SLC1A4 SLC35D1 SUCO SYTL4 TDRD10 TENT5C TIAM2 TMEM176A TNFSF13 TPT1 TRAF1 TRIO TRPS1 TSC22D1

Column: mmc4.xlsx-Data_file_S3_tab_1-Unnamed_122
Caption: compared with mock controls and safe vector designs (Figures 2E, 2F, 2H, and 2I; **Table S3**)  Table S3. GSEA results for the 106 custom gene sets related to hematopoiesis and leukemia
Genes (52): ACAN ADCY7 ADGRD1 AKAP19 ARV1 CALCRL CELF2 CP CREB5 CXCR5 CYTIP DBF4 DDAH2 EIF2AK3 EVA1B F11R FARP2 FBXO6 FLT3 GAGE1 GLYATL1 IL18RAP IQCE MAGED1 MLYCD NCKAP1 NFAT5 NHSL2 OAS2 P2RX1 PDZK1IP1 PLPP1 POU2F2 PPIL6 PTGS2 RASGRP2 RFC2 RGS10 RHOU SAR1A SFI1 SLCO3A1 SNRNP200 SPZ1 SRRM3 STYK1 TAL1 TCEAL9 TNFSF13 TRIM65 ZCCHC18 ZEB2

Column: mmc4.xlsx-Data_file_S3_tab_1-Unnamed_123
Caption: compared with mock controls and safe vector designs (Figures 2E, 2F, 2H, and 2I; **Table S3**)  Table S3. GSEA results for the 106 custom gene sets related to hematopoiesis and leukemia
Genes (45): ACKR1 ALDH1A1 ANOS1 APOBEC3H ARHGAP6 ARID5A ARSD ASB4 BACE2 C1QTNF1 CALN1 CAPG CMTM2 CYBRD1 ERG FCN1 GBGT1 HDAC10 HMGB2 IGSF6 ITGA6 ITIH5 KCNE1 MAP3K20 MPZL1 MX2 MYH10 NFKBIZ NUDT4 OTULINL PIP4P1 PRRG4 RAC1 RASSF4 S100A6 SELENOI SLC5A1 SLCO5A1 SNAPC3 SNRNP25 TMEM61 TNFRSF10C TUG1 VCF1 WDR91

Column: mmc4.xlsx-Data_file_S3_tab_1-Unnamed_124
Caption: compared with mock controls and safe vector designs (Figures 2E, 2F, 2H, and 2I; **Table S3**)  Table S3. GSEA results for the 106 custom gene sets related to hematopoiesis and leukemia
Genes (51): ACOX1 ACP5 ADAMTSL4 ANP32E APLP2 B4GALT6 BCL2 CCDC30 CENPO CHUK CLEC10A CLEC6A CLEC7A CMTM7 CSF2RB DEPTOR DUSP6 EGR3 GRAMD1C H1-5 HBB IL37 IRF7 KRT23 LEPR MMEL1 NAGA NBPF14 NOXO1 OLFML2B PLAGL1 PLEK PLPP3 PRNP QRFP RMDN3 RPLP1 S100A8 SLC25A19 SNX25 SNX29 SOCS3 SORD STK32B STON2 TPST1 VIPR2 XPNPEP1 YES1 ZFAND5 ZNF503

Column: mmc4.xlsx-Data_file_S3_tab_1-Unnamed_125
Caption: compared with mock controls and safe vector designs (Figures 2E, 2F, 2H, and 2I; **Table S3**)  Table S3. GSEA results for the 106 custom gene sets related to hematopoiesis and leukemia
Genes (52): ACSM3 AGRN ALDH1A1 ANG ASPHD2 ATOSB BCAS4 BGN CNMD CYLD DUS3L ELF2 FARP1 HAUS2 HDGFL2 HOXA5 ITGAL ITPRID2 KCNK12 KRT18 KYAT3 MAP4K1 MEF2C NAA38 NAIP NAMPT NPFF OPTN PGAM5 PHAX PKP4 PLEKHG3 PLOD3 POFUT3 POFUT4 PRMT1 PRMT5 PRX RAP1A S100A9 SHANK3 SLC35F2 SLC44A1 SNAP23 SPINT2 ST3GAL6 SUCLG2 TGFBI TYROBP UTP18 XYLT2 ZBTB4

Column: mmc4.xlsx-Data_file_S3_tab_1-Unnamed_126
Caption: compared with mock controls and safe vector designs (Figures 2E, 2F, 2H, and 2I; **Table S3**)  Table S3. GSEA results for the 106 custom gene sets related to hematopoiesis and leukemia
Genes (52): ALDH1A1 ANO6 ARMCX1 AURKA BCL2 BICDL2 C3 CD44 CKAP4 CLEC18A COL8A1 COLQ CSAD CSF3R CYP2C8 DCBLD2 EEF1B2 FAHD2A FAM13C GAK GSPT2 GUK1 IGDCC4 ITGA10 LAG3 LYPD2 MID1IP1 MSRB1 MYO1C NPR3 NRIP1 NUP210L NWD1 OAS1 ORM1 PCK1 PIERCE1 PIWIL2 PLCB4 PLEKHG2 PRELID2 RGS6 SCPEP1 SCRG1 SH3BP4 SYK TBCC TESC TFPI TLR10 TRIM10 ZDHHC21

Column: mmc4.xlsx-Data_file_S3_tab_1-Unnamed_127
Caption: compared with mock controls and safe vector designs (Figures 2E, 2F, 2H, and 2I; **Table S3**)  Table S3. GSEA results for the 106 custom gene sets related to hematopoiesis and leukemia
Genes (50): ABCG1 ADGRE1 ADSS1 AGTRAP AJUBA ASIC1 B3GALNT1 BCL6B CA3 CACNB2 CD36 CDRT4 CEP70 CLEC4A CYFIP1 CYTIP DYNC1H1 FAM167A GHR GPX4 GRM8 HIP1R HMGA2 HMOX1 HOXA5 IGSF6 KCTD20 LAMP2 LIMD2 MCM2 MCUR1 NCKAP1 NECAB1 NPHP1 OAS2 PADI4 PDE6C PHYHD1 PNMT POU5F1 RAB31 RBPMS RHOU SIRPA SLC2A3 TUSC3 UGGT2 USP34 ZEB1 ZNF654

Column: mmc4.xlsx-Data_file_S3_tab_1-Unnamed_128
Caption: compared with mock controls and safe vector designs (Figures 2E, 2F, 2H, and 2I; **Table S3**)  Table S3. GSEA results for the 106 custom gene sets related to hematopoiesis and leukemia
Genes (50): ACE ADARB1 ADH4 AGK ASH2L CARMIL1 CD4 CD96 CDC42BPB CDC6 CES5A CFI CHST4 CYSLTR2 DGKZ ECE2 FCGR1A FEZ1 HRH2 HSP90B1 IGSF22 IL6R ITM2A LRRC28 MAL MYRFL NPDC1 OGFRL1 OGT OMD PDC PDE2A PIGC PMM1 POGLUT2 RBBP9 RGS18 RNF149 SERPINB5 SIRPB1 SST SULT1A1 TOR1A TRPC1 TYROBP VAV2 VEZT WDR49 ZNF165 ZXDB

Column: mmc4.xlsx-Data_file_S3_tab_1-Unnamed_129
Caption: compared with mock controls and safe vector designs (Figures 2E, 2F, 2H, and 2I; **Table S3**)  Table S3. GSEA results for the 106 custom gene sets related to hematopoiesis and leukemia
Genes (49): ABLIM2 ATM ATP2C1 BLVRB BST1 CDK16 CSNK1D CSTA CTNNAL1 DCPS DKC1 DNAJC5B EFHD2 FAM20C FOXP1 GAS1 GNB5 GYPC IFNA2 IGFBP2 ITGAX ITSN2 KRTAP19-5 MAPK12 MCM3 MFAP2 MSH6 NAPSA NR1I4 OPTN PBK PFKFB4 PMP22 PYGM RBM47 RRAGD S100Z SACS SAMHD1 SESN3 SLC11A1 SMARCA1 ST3GAL1 TERF1 TEX2 TGFBI TNXB TRO ZNF483

Column: mmc4.xlsx-Data_file_S3_tab_1-Unnamed_130
Caption: compared with mock controls and safe vector designs (Figures 2E, 2F, 2H, and 2I; **Table S3**)  Table S3. GSEA results for the 106 custom gene sets related to hematopoiesis and leukemia
Genes (50): ARHGEF5 ASPRV1 ATXN1 CITED2 COL5A3 CYTIP DMD DOCK9 DYNLT2 FABP5 FAM20C FSTL1 GPRASP2 GUSB GYPB HDGFL3 IFIT1 IGF2R LILRB3 LIMS3 MSLN OSBPL10 OVGP1 PDLIM5 PGLYRP1 POLE POLQ PPP3CC PROCR PSTPIP1 PTTG1 PUDP PVR QKI RTN4R SATB2 SCMH1 SFTPD SLC15A3 SLC30A5 SLC5A6 SLC71A1 SORD SRRT STARD13 SYTL4 U2AF1 UBTD1 VAV3 ZFTA

Column: mmc4.xlsx-Data_file_S3_tab_1-Unnamed_131
Caption: compared with mock controls and safe vector designs (Figures 2E, 2F, 2H, and 2I; **Table S3**)  Table S3. GSEA results for the 106 custom gene sets related to hematopoiesis and leukemia
Genes (50): CCDC85C CCR2 CD244 CD86 CHRM3 CLEC4E COL8A1 CTIF E2F2 EVL FLT3 GADD45G GLYCTK GOLGA7 GRP GUCY1A1 HMOX1 HOXB3 IL18 KIT KLF10 MACROD1 MAP1LC3A MECOM MYCT1 NACC2 NALF2 NDRG3 NR3C1 OASL PAWR PHKA2 PHTF2 PI16 PLAG1 PLPP7 POLR3K PRMT8 PTPN22 RAB38 RANBP2 RPS21 SLCO1C1 SLCO4C1 SPI1 TIMP2 TRPV5 TSSK2 UBB WARS1

Column: mmc4.xlsx-Data_file_S3_tab_1-Unnamed_132
Caption: compared with mock controls and safe vector designs (Figures 2E, 2F, 2H, and 2I; **Table S3**)  Table S3. GSEA results for the 106 custom gene sets related to hematopoiesis and leukemia
Genes (43): ADPRH ARG1 ARPP21 CAMKK2 CD247 CD44 CD63 CEACAM3 CHAC2 CORO6 COTL1 CTSH DHRS3 ETS1 FRMD1 FXR1 FYB1 HACD4 HAS2 IL21R JAML KCTD3 LGI4 MEIS1 METRNL NAP1L3 PCP4 PDE4D PILRA PLA2G7 PREX1 PROCR REG3A RPS19 RUNX2 SGK1 SLC6A13 SNX2 TBX5 TRPC1 TXN UCHL1 ZNF813

Column: mmc4.xlsx-Data_file_S3_tab_1-Unnamed_133
Caption: compared with mock controls and safe vector designs (Figures 2E, 2F, 2H, and 2I; **Table S3**)  Table S3. GSEA results for the 106 custom gene sets related to hematopoiesis and leukemia
Genes (44): AIM2 CAMK4 CCDC38 CD44 CENPA CIDEB CLCN3 CLEC1B CORO2A CYTIP DRC12 ENTPD1 FYB1 GAS2L1 HNRNPA1 HS6ST1 IL18 KLHL3 KRT32 LDLRAD4 MGAM MMP17 NAP1L3 OR2B11 PDGFB PDGFC PDGFRB PFKFB2 PLD1 PRPF40A PSD4 PTPN18 RASGRP3 RUFY1 SCML1 SERPINB8 SLC7A8 SNTN SOX18 SRSF10 STOX2 SUN3 TACR1 YIPF4

Column: mmc4.xlsx-Data_file_S3_tab_1-Unnamed_134
Caption: compared with mock controls and safe vector designs (Figures 2E, 2F, 2H, and 2I; **Table S3**)  Table S3. GSEA results for the 106 custom gene sets related to hematopoiesis and leukemia
Genes (44): ALDH1A1 ANO9 ARRDC2 BCL2A1 BNIP3L C2CD5 CD33 CEP135 CLEC6A CYSTM1 DAB2 DAPP1 GALNT5 GHRL GSTA4 H2AC12 HYOU1 IL6ST KCNA5 LMO4 MMP7 MT1F MUC5AC NCEH1 NEIL3 NFKBIL1 OAS2 PARD3 PGAP1 PHYHD1 PKP2 SLAMF6 SLPI SMS SWAP70 TMEM106B TMEM184C TRABD2A TSPAN8 TUBA8 UMODL1 ZCCHC2 ZNF358 ZNF91

Column: mmc4.xlsx-Data_file_S3_tab_1-Unnamed_135
Caption: compared with mock controls and safe vector designs (Figures 2E, 2F, 2H, and 2I; **Table S3**)  Table S3. GSEA results for the 106 custom gene sets related to hematopoiesis and leukemia
Genes (47): ACAA2 ANXA5 ARHGAP29 ARL4C ARMCX1 CADM1 CCDC68 CCND3 CD36 CKAP4 CNRIP1 CSF2RB EML6 ERLIN2 EVI2B F2RL1 FBLN1 IL6R IL7R JAK3 LOXL4 LY86 MAN1C1 MPEG1 MS4A4A OR52K2 OSMR PCDHGC5 PICK1 PLAUR POGLUT3 PREP PRRG3 PRRT3 PTGS2 RAB6B RORA SLC11A1 SLC67A1 SMR3B SOWAHD SQOR SS18 SSX2IP STRBP UBTD2 VEGFA

Column: mmc4.xlsx-Data_file_S3_tab_1-Unnamed_136
Caption: compared with mock controls and safe vector designs (Figures 2E, 2F, 2H, and 2I; **Table S3**)  Table S3. GSEA results for the 106 custom gene sets related to hematopoiesis and leukemia
Genes (45): AFAP1 AK4 AMHR2 ANKFY1 B3GNT8 CLEC1A CLEC3B CMTM3 COL11A1 CREM CSMD1 DRAM1 DYNLT1 ERLIN2 FCER1G GZMH HACD4 HOXA3 IARS1 IGSF22 IRAK3 ITLN1 KLHDC1 LCOR LIF LPXN MAB21L2 MREG NETO1 PCSK6 PFN2 PLBD1 RBPMS RHBDL1 RRM2B SERPINB1 SERPINF1 SMPDL3A TEK TIGD3 TM6SF1 TNFSF14 UBE2D1 XRCC4 ZSCAN12

Column: mmc4.xlsx-Data_file_S3_tab_1-Unnamed_137
Caption: compared with mock controls and safe vector designs (Figures 2E, 2F, 2H, and 2I; **Table S3**)  Table S3. GSEA results for the 106 custom gene sets related to hematopoiesis and leukemia
Genes (48): ABCA5 ADGRG6 ADGRL1 AMY2B ANXA5 BACE2 C8orf48 CAMTA2 CCR9 CLDN7 CNTRL CP CSNK1G3 CTDSPL DUSP6 FLT1 GCK GCLC GSTM1 IL13RA1 KLHL13 LAMTOR1 LIN7A LRRC37B MMP28 MXD3 MZF1 NME4 OCIAD1 PADI4 PAICS PBX3 PDE4DIP PKP2 PLSCR1 PROM1 RAB13 RDH11 RHBDF1 SAMHD1 SELL SGCE SH3GLB1 SKA3 TBXA2R TEX15 TFPI UTF1

Column: mmc4.xlsx-Data_file_S3_tab_1-Unnamed_138
Caption: compared with mock controls and safe vector designs (Figures 2E, 2F, 2H, and 2I; **Table S3**)  Table S3. GSEA results for the 106 custom gene sets related to hematopoiesis and leukemia
Genes (47): APTX BTC CARD16 CD36 CD44 CENPV CENPW CLIC2 CNN1 CNP DHRS11 DPH3 DTL EFNA1 FGR FLI1 FXYD1 GABRE GSTA4 GUCY2D H4C5 HABP4 HEMGN IL9R KIAA0040 LETM2 LRFN3 MPO NBEA NCALD NCF4 NCKAP5L NEK6 PIAS2 PLD2 PRDX5 PTPN14 SELENBP1 SLCO1C1 SMC2 STXBP4 TGFBI TNIK TOP2A TOX TPD52L2 TRPC1

Column: mmc4.xlsx-Data_file_S3_tab_1-Unnamed_139
Caption: compared with mock controls and safe vector designs (Figures 2E, 2F, 2H, and 2I; **Table S3**)  Table S3. GSEA results for the 106 custom gene sets related to hematopoiesis and leukemia
Genes (47): AQP9 ATP6V0A1 BSG CDT1 DNAJB4 ERICH5 EVI5 FAM177A1 FARP1 FTH1 GMDS GNA14 GOLIM4 INVS LILRA2 LITAF MET MICB MPZL2 NOTCH1 NUSAP1 NYNRIN OLFM1 ORC6 P2RY11 PATJ PCSK1N PHYH PLD4 PLEKHA8 PMAIP1 PRB3 PRKCB PTCH1 QPCT RC3H2 SKAP2 SLC25A21 SORL1 TCF3 TIMP2 TNFAIP8 TTC7B TTLL7 UQCRH UROD ZKSCAN1

Column: mmc4.xlsx-Data_file_S3_tab_1-Unnamed_140
Caption: compared with mock controls and safe vector designs (Figures 2E, 2F, 2H, and 2I; **Table S3**)  Table S3. GSEA results for the 106 custom gene sets related to hematopoiesis and leukemia
Genes (47): ADGRG6 ARPC5L ATP5PF AURKB BCL11A C6orf62 CD300LF CFP CHAF1B DENND5A DGKI DNM1 EMP1 EPS8 FGD4 FGFR2 GAB2 GAS7 GLIPR1 IDS IGF2BP3 KCND3 LEPROTL1 METTL14 MMP1 NAA35 NIBAN3 NPTXR PABPC4L PCSK5 PLCG1 PLEKHN1 PRC1 PRSS16 PSTPIP2 RHOBTB1 RPS18 S100A6 SH3BP4 SNCA SOCS3 SSBP2 TNFSF13B TNNC1 TPCN1 USP13 VEGFC

Column: mmc4.xlsx-Data_file_S3_tab_1-Unnamed_141
Caption: compared with mock controls and safe vector designs (Figures 2E, 2F, 2H, and 2I; **Table S3**)  Table S3. GSEA results for the 106 custom gene sets related to hematopoiesis and leukemia
Genes (46): ANPEP ASPH ATP2A1 BAHCC1 BDH2 BEX3 BICD1 BTN2A1 CD151 DDX54 FAM110C FARSA FOS GABRE GCOM1 GMNN HDGFL2 IDS IL6ST NAAA NABP1 NCF4 NETO2 NKG7 NXF3 OSM PLSCR1 PPP2R1B PRELID2 PSMB6 PTGIR RBM14 RILP SCP2 SERPINE1 SLC25A27 TC2N TCAF1 TGIF2 TREM1 TRIM54 TRPC1 UBXN6 YIF1B ZBTB32 ZNF525

Column: mmc4.xlsx-Data_file_S3_tab_1-Unnamed_142
Caption: compared with mock controls and safe vector designs (Figures 2E, 2F, 2H, and 2I; **Table S3**)  Table S3. GSEA results for the 106 custom gene sets related to hematopoiesis and leukemia
Genes (44): ASB4 C9orf40 C9orf72 CATSPER1 COBLL1 CPT1A CREB5 CXCL16 DDR1 EGF FAM20C FJX1 GLUL GNAI1 GPR18 GTF2E2 IFNB1 INO80B IRS1 LPGAT1 MMP16 MPZL2 MYCT1 NEK3 OR4K14 PCP2 PHC2 PIAS2 PLXNA3 PTGS1 REC8 SLC15A3 SLC5A3 SMAGP SORL1 STK26 STK32B SYS1 TRAT1 TSPAN7 TTC7A TUBB1 UQCR11 WLS

Column: mmc4.xlsx-Data_file_S3_tab_1-Unnamed_143
Caption: compared with mock controls and safe vector designs (Figures 2E, 2F, 2H, and 2I; **Table S3**)  Table S3. GSEA results for the 106 custom gene sets related to hematopoiesis and leukemia
Genes (44): AASS ADGRL2 CASP1 CPA3 CTDP1 CTNNAL1 DBNL DENND2D DHRS7 EPCAM ERBB4 GNA15 GPT GPX1 HACD1 HOXA9 IGFBP7 ITGA6 JAM3 KLF10 LBP LDB2 LTBP3 MGAT4B MYF5 NAIP NEU2 NPAS2 PF4V1 PLAGL1 PLCB1 PPBP PRDM5 PYGL RAD51 SDC4 SIRPA SNX5 STX11 SUCO SYK TMEFF2 TMEM45B TRO

Column: mmc4.xlsx-Data_file_S3_tab_1-Unnamed_144
Caption: compared with mock controls and safe vector designs (Figures 2E, 2F, 2H, and 2I; **Table S3**)  Table S3. GSEA results for the 106 custom gene sets related to hematopoiesis and leukemia
Genes (46): ACSS2 ADGRL2 ADIPOR1 AKAP13 ALB AMOTL2 BANF1 BAZ2B C22orf42 CDC25C CNR1 CTSA DNMT3A DPYD ETV5 GNG7 HAAO HERC6 IFIT5 KCNMA1 KIR2DL4 KLF4 LILRA2 MCUR1 MEGF9 MMP16 NCALD NPR3 OR4B1 PABPC4L PARP8 PDE4DIP PLCB4 PLEKHH1 PLPP7 PLTP PROCR RASGRP4 RET RGS16 RNF220 SCN3B TMEM200A TNP1 TRPM2 UBA1

Column: mmc4.xlsx-Data_file_S3_tab_1-Unnamed_145
Caption: compared with mock controls and safe vector designs (Figures 2E, 2F, 2H, and 2I; **Table S3**)  Table S3. GSEA results for the 106 custom gene sets related to hematopoiesis and leukemia
Genes (40): ANXA5 AP1AR ARFGEF1 BIN2 CARMIL1 CD63 CDK6 DHFR EEF1B2 GTF2B HLA-DQA1 IFI6 IFITM1 KIFC1 MECP2 MLF2 MXD1 NDRG4 NIPBL NR4A2 NRARP NXNL2 PDIA6 PDZD11 PKP3 PLAGL1 PLIN4 PPOX PSMD5 RHAG S1PR3 SESTD1 SLC14A1 SLC25A1 SLC39A14 SRC TRIM36 USP32 VASN ZP3

Column: mmc4.xlsx-Data_file_S3_tab_1-Unnamed_146
Caption: compared with mock controls and safe vector designs (Figures 2E, 2F, 2H, and 2I; **Table S3**)  Table S3. GSEA results for the 106 custom gene sets related to hematopoiesis and leukemia
Genes (45): ATCAY AVPR1B B3GNT5 BNIPL BTLA CACNB2 CAVIN4 CDKN1A CNGA3 CSGALNACT1 DCAF11 DIAPH2 DMXL2 DSE EREG FBXO11 FFAR3 HPGDS IGF1R JCHAIN KLK1 MAP7 MEGF9 MOV10 MYC MYLK NDN NUDT15 PPP1R36 RARA RBPMS RHOU RRAD SH3TC1 SIL1 SLC16A9 SPAG16 STK17B TNFRSF10B TNFSF10 TNS3 WDR90 WIPI1 XDH XK

Column: mmc4.xlsx-Data_file_S3_tab_1-Unnamed_147
Caption: compared with mock controls and safe vector designs (Figures 2E, 2F, 2H, and 2I; **Table S3**)  Table S3. GSEA results for the 106 custom gene sets related to hematopoiesis and leukemia
Genes (43): AK3 APCDD1 B4GALT4 BAALC CCKAR CD28 CDKN2D CES4A CYSLTR2 DUSP1 ELMO1 ENC1 ENO1 HSPG2 IFT57 KCTD6 LRBA LYZL4 MCTP1 MRPL12 NAIP NLRC4 OR52E2 PCBD1 PHLDB2 PLIN5 POC1A PTGR1 RHD RNASE4 S100A11 SELL SLC66A2 SOX10 SPATA22 TMEM151B TMEM200A TUBB1 UBE2D1 XCL2 ZFPM2 ZNF266 ZNF780B

Column: mmc4.xlsx-Data_file_S3_tab_1-Unnamed_148
Caption: compared with mock controls and safe vector designs (Figures 2E, 2F, 2H, and 2I; **Table S3**)  Table S3. GSEA results for the 106 custom gene sets related to hematopoiesis and leukemia
Genes (41): ALDH1A1 ALDOA AP1B1 C1QTNF4 CALHM2 CALML4 CD226 CD3D CORO6 DGCR8 FURIN H2AC11 HBM HIP1R HK3 HOXA10 INKA2 IRAG1 JTB LTA4H MLLT3 MXD3 MYO19 PCCB PDCD2L PHOSPHO2 PI4KA PRKAR1B PRNP PRSS16 RCAN1 RNF19B S100A8 SDHC SLC39A8 TIE1 TMEM38B TOX TRIM22 UPP1 ZNF233

Column: mmc4.xlsx-Data_file_S3_tab_1-Unnamed_149
Caption: compared with mock controls and safe vector designs (Figures 2E, 2F, 2H, and 2I; **Table S3**)  Table S3. GSEA results for the 106 custom gene sets related to hematopoiesis and leukemia
Genes (41): ASIC4 ATP2C1 CCR4 CXorf38 DHRS1 DSEL GLIPR1 HACD4 HBEGF HDAC1 HLA-DMA HMGCR ID3 IL1B ITSN1 KLF2 LUC7L3 MPO NDUFS3 NR4A3 OASL OLFML2A PRPF40B PTK2 PYGL RAB3IP RCN1 RIOK3 RTN1 S100A9 SASH3 SLC14A1 SLCO3A1 SMTN SOX18 SP3 SPC25 VCAN VPREB1 ZFHX3 ZNF124

Column: mmc4.xlsx-Data_file_S3_tab_1-Unnamed_150
Caption: compared with mock controls and safe vector designs (Figures 2E, 2F, 2H, and 2I; **Table S3**)  Table S3. GSEA results for the 106 custom gene sets related to hematopoiesis and leukemia
Genes (40): ABCA1 ACKR3 ADAMTS3 AHCTF1 ATP2B1 ATPAF2 CEP112 CES4A CXADR CYSTM1 DDB2 DPEP2 EIF2A ELL2 HIPK2 HOXA5 IL18 LDB2 LSM10 MAN2B1 MCHR2 NECTIN2 NFIA NLRP1 ORMDL3 PARD3B PBOV1 PDE10A PI4KB PPP4R4 PYGM SERPINE2 SLC39A4 THBS1 TLE6 TMEM45A VSIG4 YES1 ZNF467 ZNF618

Column: mmc4.xlsx-Data_file_S3_tab_1-Unnamed_151
Caption: compared with mock controls and safe vector designs (Figures 2E, 2F, 2H, and 2I; **Table S3**)  Table S3. GSEA results for the 106 custom gene sets related to hematopoiesis and leukemia
Genes (39): ABRAXAS2 ARL6 ARMCX3 ATP2B2 BCAS2 CCR2 CEP162 CHIC1 CIB2 CLEC9A CTNNAL1 CYB561 DNAJC1 EML6 ENO2 ERMAP GPM6B HDAC7 LOXHD1 OAS2 OBSL1 OSBPL5 PPP1CA PPT1 PTGS1 PYROXD2 REPS2 RPL10A SAT2 SH3BP5 SLC2A3 SLC38A1 SLC5A10 SSH2 TJP2 TLE1 TMEM38B UROS ZNF835

Column: mmc4.xlsx-Data_file_S3_tab_1-Unnamed_152
Caption: compared with mock controls and safe vector designs (Figures 2E, 2F, 2H, and 2I; **Table S3**)  Table S3. GSEA results for the 106 custom gene sets related to hematopoiesis and leukemia
Genes (35): ADAM18 AP5B1 BAALC CIDEB DHX9 DOCK10 ENSA ERG F5 FITM2 GPM6A IL13RA1 LFNG MBNL1 MMP8 NCAPD3 OAZ2 P2RY2 PAWR PCGF5 PDZK1IP1 PFKM PGD PKD2 PRSS50 RABGGTB SLC34A3 SP3 SRI TANK TFPI TMEM158 TSR3 TUBA3C VIPR1

Column: mmc4.xlsx-Data_file_S3_tab_1-Unnamed_153
Caption: compared with mock controls and safe vector designs (Figures 2E, 2F, 2H, and 2I; **Table S3**)  Table S3. GSEA results for the 106 custom gene sets related to hematopoiesis and leukemia
Genes (37): ANKRD28 ANKRD9 AREG BTLA CCDC88A CFAP251 CISD1 COL5A1 DLK2 DNM1L EPB41 ERICH5 ERLIN2 EXOG FOXM1 FRMD4B GULP1 IGHMBP2 ITPKB MSL1 NAAA NEK2 NPR2 PCP4 PRKCA PTPRE RARRES1 RCCD1 SLC22A15 SLC36A1 SMOX SP110 SYTL4 TARBP1 TGFBI WLS ZNF529

Column: mmc4.xlsx-Data_file_S3_tab_1-Unnamed_154
Caption: compared with mock controls and safe vector designs (Figures 2E, 2F, 2H, and 2I; **Table S3**)  Table S3. GSEA results for the 106 custom gene sets related to hematopoiesis and leukemia
Genes (38): ABHD5 ARHGEF10L ARMC7 CAPN2 CD34 CHAF1B CYBB CYP19A1 DNAJB2 EFNA1 ERRFI1 EXOC3L2 FBXO2 FSTL1 FZD6 H1-4 HECA IQSEC3 MEIS1 MUC1 MYB PLPP5 PSMB9 RGL2 RNF130 RNF32 SDHAF1 SLC25A24 SMAD7 SPRYD7 TAF1B TCEAL9 TTC7B UBE2T UBE2V2 UNG XPR1 ZNF609

Column: mmc4.xlsx-Data_file_S3_tab_1-Unnamed_155
Caption: compared with mock controls and safe vector designs (Figures 2E, 2F, 2H, and 2I; **Table S3**)  Table S3. GSEA results for the 106 custom gene sets related to hematopoiesis and leukemia
Genes (33): ABHD3 APBB1 APOBEC3C BCL11A CD34 CGGBP1 CLCN3 CPA3 DYDC1 GBP4 GKAP1 GUCY1A1 IGLL1 KIF20A LYVE1 MGLL MYCT1 NLRP3 NPPB PANX2 PF4 PLA2G2D PLPP5 PPP4R1 RAB32 RGS11 SLC40A1 SMAP1 STK17B TBC1D4 TSPAN4 UTRN XRCC2

Column: mmc4.xlsx-Data_file_S3_tab_1-Unnamed_156
Caption: compared with mock controls and safe vector designs (Figures 2E, 2F, 2H, and 2I; **Table S3**)  Table S3. GSEA results for the 106 custom gene sets related to hematopoiesis and leukemia
Genes (35): BCAT1 BCKDHA BLNK C6orf89 CCT5 CRHBP DCUN1D1 DRC8 DUSP3 ESAM FADS2 FCER1G FOXA3 GNAI1 H2AC15 HNRNPAB HSBP1L1 IL17RE INSIG1 LHFPL6 MMP28 MYO1E PCBD1 PLXNA2 PNMT PRR23C RIGI SCO2 SKI SLC6A12 SPIRE1 SYF2 TMLHE TSPAN4 ZNF652

Column: mmc4.xlsx-Data_file_S3_tab_1-Unnamed_157
Caption: compared with mock controls and safe vector designs (Figures 2E, 2F, 2H, and 2I; **Table S3**)  Table S3. GSEA results for the 106 custom gene sets related to hematopoiesis and leukemia
Genes (37): CARD19 CD40LG CTAG2 CYSLTR1 DRAM2 EDN3 ETS2 GATAD2B GGT7 HOXA2 HOXA5 IL6R LRPAP1 MAP7 MFAP3L MOCOS NBAS NINJ1 NPC2 PLK4 PREX2 RSPH9 RTN1 SACS SAMD15 SAMD3 SERPINE1 SLC35G2 SLCO4C1 SP140 SPAG1 TESMIN TFRC THY1 TLN1 TNS3 ZNF766

Column: mmc4.xlsx-Data_file_S3_tab_1-Unnamed_158
Caption: compared with mock controls and safe vector designs (Figures 2E, 2F, 2H, and 2I; **Table S3**)  Table S3. GSEA results for the 106 custom gene sets related to hematopoiesis and leukemia
Genes (35): ARMCX2 ART4 AURKA CMPK2 CRB3 CSTF2T DYNLT3 EMILIN1 EMP1 ERMN FBH1 GH2 GLRA1 GUCY1A1 HADH HBD INSIG1 ITPR3 LAMP2 LAP3 MPDZ NAAA NEXN NR2E3 NTN4 PABPC4 PPP2CB RPP14 SAMSN1 SIGLEC7 SLC18A2 TIMP2 TPSAB1 UBE2B ZBTB17

Column: mmc4.xlsx-Data_file_S3_tab_1-Unnamed_159
Caption: compared with mock controls and safe vector designs (Figures 2E, 2F, 2H, and 2I; **Table S3**)  Table S3. GSEA results for the 106 custom gene sets related to hematopoiesis and leukemia
Genes (34): ABR ADAM17 ADH5 AMY2B CD300A CD74 CENPE CITED2 CTF1 CTSL CYTH1 DIO2 GRB7 H3C8 HACL2 IPO11 MEF2C MRPL41 PLAUR PNMA6A RAB13 RMP64 SCAI SELENOP SERPINB3 SLC7A6 SUCO TAS2R4 TGFBR3 TLE3 TMEM216 TNS3 XPNPEP1 ZNF451

Column: mmc4.xlsx-Data_file_S3_tab_1-Unnamed_160
Caption: compared with mock controls and safe vector designs (Figures 2E, 2F, 2H, and 2I; **Table S3**)  Table S3. GSEA results for the 106 custom gene sets related to hematopoiesis and leukemia
Genes (36): ALPK1 ALPP AMY2B BMP6 CARS1 CASP2 CRISPLD1 CTTNBP2 DNMT3B DUSP2 EPOR GFAP IFIT2 LDB3 LRRC71 MAP1A MICAL3 MPPE1 MTCL2 NR4A2 NT5M PLCB1 PTPN21 RNF144B SCX SDHD SEZ6L2 SGK1 SRSF3 STRIP2 TFEC TM6SF1 TMCC3 TSNAXIP1 UBLCP1 VAX1
